Paper: PMC5043067
Gene lists read by software from the paper's tables and supplementary files (Rummagene). Names were converted to human gene symbols, whatever the organism studied; row order is not kept.

Column: fpls-07-01481.nxml--Gene; fpls-07-01481.nxml--geNorm; fpls-07-01481.nxml--BestKeeper; fpls-07-01481.nxml--Unnamed_6; fpls-07-01481.nxml--Unnamed_9
Caption: stability. The expression stability rankings based on the M-values are displayed in Tables 2, **3**  Gene expression stability under multiple stress conditions ranked by geNorm,NormFinder, and BestKeeperGeneTUBEF-1αTIP41SANDACTINeIF-4αGAPDHUBC
Genes (5): GAPDH RSAD2 TIPRL TUB UBC
